Gene lists read by software from the paper's tables and supplementary files (Rummagene). Names were converted to human gene symbols, whatever the organism studied; row order is not kept.

Genes (11): DLST DHODH DLD SDHA SDHC BCL2 MYB SDHB OGDH PDXK SDHD
Column: main.nxml-Table_1-Gene_symbol

Genes (37): APRT AMPD1 NME7 DCK PNP AMPD2 ADK AK8 AK3 ADSL AMPD3 IMPDH2 IMPDH1 ADSS1 GMPS NME4 NME3 NME6 AK2 GMPR ADA GMPR2 DGUOK GUK1 RRM2 AK1 NME5 AK7 NME2 HPRT1 AK5 MAPDA NME1 RRM1 ADSS2 RRM2B AK4
Column: BLOOD_BLD-2024-025245-mmc4.xlsx-Curated_consensus_gene_sets-Unnamed_1

Genes (23): NME2 RRM2 NME1 DCTD DUT DHODH NME5 DTYMK NME3 CMPK1 CAD NTPCR NME7 CTPS1 CMPK2 CTPS2 NME4 TYMS RRM2B CPS1 UMPS RRM1 NME6
Column: BLOOD_BLD-2024-025245-mmc4.xlsx-Curated_consensus_gene_sets-Unnamed_2

Genes (22): NME7 CDA TYMP NME3 NME5 UPP1 DCK CMPK1 NME6 TK1 UCK2 UPP2 NME2 UPRT CMPK2 TYMS UCKL1 DTYMK UCK1 NME4 TK2 NME1
Column: BLOOD_BLD-2024-025245-mmc4.xlsx-Curated_consensus_gene_sets-Unnamed_3

Genes (11): ADSS1 ADSS2 PPAT IMPDH1 PAICS IMPDH2 GMPS ATIC PFAS ADSL GART
Column: BLOOD_BLD-2024-025245-mmc4.xlsx-De_novo_purine_gene_sets-Purine_ribonucleoside_monophosphate_biosynthesis

Genes (43): ATIC ATP5F1D DMAC2L MT-ATP8 NME5 PAICS GMPS AK1 IMPDH1 GUK1 ATP5F1C ATP5F1B ATP5F1E RRM2B AK8 PFAS RRM1 NME6 NME4 ATP5MF ADSS2 ATP5MG AK2 GART NME7 MT-ATP6 NME3 AK3 ATP5F1A PPAT ATP5PD AK5 NME1 RRM2 ATP5ME ATP5PB IMPDH2 ADSS1 NME2 ATP5MGL AK4 AK7 ADSL
Column: BLOOD_BLD-2024-025245-mmc4.xlsx-De_novo_purine_gene_sets-purine_nucleotides_de_novo_biosynthesis_Homo_sapiens_PWY-841

Genes (25): IMPDH2 GART AK8 ADSS2 GUK1 PPAT ATIC NME1 AK1 AK5 NME6 RRM2 NME2 NME7 NME5 NME4 NME3 ADSL RRM1 GMPS AK2 PFAS AK3 ADSS1 RRM2B
Column: BLOOD_BLD-2024-025245-mmc4.xlsx-De_novo_purine_gene_sets-De_novo_purine_biosynthesis_Homo_sapiens_P02738

Genes (13): GMPR2 APRT DGUOK PPY DCK AMPD3 ADA AMPD1 MAPDA AMPD2 GMPR HPRT1 ADK
Column: BLOOD_BLD-2024-025245-mmc4.xlsx-Purine_salvage_gene_sets-Purine_Salvage_R-HSA-74217

Genes (13): DCK MAPDA GMPR PNP AMPD3 ADK APRT AMPD2 AMPD1 ADA HPRT1 DGUOK GMPR2
Column: BLOOD_BLD-2024-025245-mmc4.xlsx-Purine_salvage_gene_sets-Purine_salvage

Genes (43): PNP ATP5F1A ADA MT-ATP8 MT-ATP6 ATP5PB NME5 ATP5MGL NME4 ATP5F1E NME3 ADSS2 ATP5ME ADSL NME7 ATP5MG RRM1 ATP5PD ATP5F1D GUK1 AK2 ATP5MF AK4 IMPDH2 NME6 AK3 ADSS1 AK5 AK7 ATP5F1B DMAC2L APRT GMPS HPRT1 NME1 ATP5F1C IMPDH1 RRM2 ADK RRM2B NME2 AK1 AK8
Column: BLOOD_BLD-2024-025245-mmc4.xlsx-Purine_salvage_gene_sets-superpathway_of_purine_nucleotide_salvage_Homo_sapiens_PWY66-409

Genes (11): AK5 NME2 NME7 DGUOK NME4 NME1 NME3 NME5 DCK GUK1 NME6
Column: BLOOD_BLD-2024-025245-mmc4.xlsx-Purine_salvage_gene_sets-purine_deoxyribonucleosides_salvage_Homo_sapiens_PWY-7224

Genes (6): DCTD TYMS CAD UMPS DHODH DUT
Column: BLOOD_BLD-2024-025245-mmc4.xlsx-De_novo_pyrimidine_gene_sets-Pyrimidine_biosynthesis

Genes (14): NME3 RRM2B NME6 NTPCR TYMS NME4 NME7 RRM1 NME2 DUT DTYMK NME5 RRM2 NME1
Column: BLOOD_BLD-2024-025245-mmc4.xlsx-De_novo_pyrimidine_gene_sets-pyrimidine_deoxyribonucleotides_de_novo_biosynthesis_Homo_sapiens_PWY-7184

Genes (20): NME7 CTPS2 RRM1 CMPK2 CAD NME5 NME3 NTPCR DTYMK TYMS NME2 RRM2B RRM2 DUT NME4 CMPK1 NME6 UMPS CTPS1 NME1
Column: BLOOD_BLD-2024-025245-mmc4.xlsx-De_novo_pyrimidine_gene_sets-superpathway_of_pyrimidine_deoxyribonucleotides_de_novo_biosynthesis_Homo_sapiens_PWY-7211

Genes (13): NME7 CTPS1 CAD NME3 NME6 NME2 CTPS2 CMPK2 NME1 CMPK1 NME5 NME4 UMPS
Column: BLOOD_BLD-2024-025245-mmc4.xlsx-De_novo_pyrimidine_gene_sets-superpathway_of_pyrimidine_ribonucleotides_de_novo_biosynthesis_Homo_sapiens_PWY0-162

Genes (9): DHODH CTPS2 CAD NME4 NME2 CPS1 CTPS1 NME1 NME3
Column: BLOOD_BLD-2024-025245-mmc4.xlsx-De_novo_pyrimidine_gene_sets-De_novo_pyrimidine_ribonucleotides_biosythesis_Homo_sapiens_P02740

Genes (10): RRM2 DTYMK NME4 TYMS RRM2B RRM1 NME3 NME1 DUT NME2
Column: BLOOD_BLD-2024-025245-mmc4.xlsx-De_novo_pyrimidine_gene_sets-De_novo_pyrimidine_deoxyribonucleotide_biosynthesis_Homo_sapiens_P02739

Genes (11): UCKL1 TK1 TK2 UCK2 DCK UPP2 UCK1 UPP1 SCO2 CDA PUDP
Column: BLOOD_BLD-2024-025245-mmc4.xlsx-Pyrimidine_salvage_gene_sets-Pyrimidine_Salvage_R-HSA-73614

Genes (9): UCK2 UCK1 UPP2 TYMP TK1 CDA DCK TK2 UPP1
Column: BLOOD_BLD-2024-025245-mmc4.xlsx-Pyrimidine_salvage_gene_sets-Pyrimidine_salvage_reactions

Genes (15): NME1 CMPK2 CMPK1 TK1 TK2 NME4 NME2 DCK TYMS NME6 CDA NME3 NME7 DTYMK NME5
Column: BLOOD_BLD-2024-025245-mmc4.xlsx-Pyrimidine_salvage_gene_sets-superpathway_of_pyrimidine_deoxyribonucleoside_salvage_Homo_sapiens_PWY-7200

Genes (5): DCK TK2 TK1 TYMS CDA
Column: BLOOD_BLD-2024-025245-mmc4.xlsx-Pyrimidine_salvage_gene_sets-pyrimidine_deoxyribonucleosides_salvage_Homo_sapiens_PWY-7199

Genes (10): UPP2 UCK1 UCK2 NME2 UCKL1 UPP1 NME3 UPRT NME4 CDA
Column: BLOOD_BLD-2024-025245-mmc4.xlsx-Pyrimidine_salvage_gene_sets-Salvage_pyrimidine_ribonucleotides_Homo_sapiens_P02775

Paper: PMC11969269
